Gene lists read by software from the paper's tables and supplementary files (Rummagene). Names were converted to human gene symbols, whatever the organism studied; row order is not kept.

Genes (5): C2 C3 C4A C5 C6
Column: ja5c03669.nxml-1-Catalyst; ja5c03669_si_001.pdf-6-Catalyst_a

Paper: PMC12395415
